Paper: PMC4710171
Source: Rummagene, which extracts columns of genes from supplementary tables. Genes are given as human symbols even where the study used another organism, and not in the table's order.

Column: v1.xml-TABLE_1-Candidate
Genes (13): ADAM9, CELF1, CELF2, ENO1, ENO2, FMR1, MMP2, MMP3, MMP9, MUC1, S100B, ST3GAL1, VEGFA
